Paper: PMC9284690
Gene lists read by software from the paper's tables and supplementary files (Rummagene). Names were converted to human gene symbols, whatever the organism studied; row order is not kept.

Column: 12905_2022_Article_1876.nxml--Protein
Caption: 20 proteins was found to significantly affect OS of ovarian cancer patients (p < 0.0**1**)  Multiple Cox regression resultGSK3α/βHSP70MEK1MTORBADNDRG1
Genes (5): BAD, HSPA1A, MAP2K1, MTOR, NDRG1
